Paper: PMC12481043
Source: Rummagene, which extracts columns of genes from supplementary tables. Genes are given as human symbols even where the study used another organism, and not in the table's order.

Column: JVIM-39-e70214.nxml-TABLE_1-Gene_name
Genes (47): FABP4 SDHB CKMT2 COX5A APOH FDX2 UGP2 ME1 ST13 DHRS11 CRAT SLC25A4 SOD3 MAP2K6 TNNT1 MDH1 FAHD1 COQ9 HAGH GLOD4 SUCLG1 GPD1 DLST PRDX1 OPTN IDH2 PRDX6 ATP2A1 ATP5F1B HADH SQSTM1 MYH4 IDH3A FABP3 BIN1 NDUFS3 TUFM NDUFA5 ETFA ALDH7A1 MYH7 TIMM13 NDUFV2 SDHA ACADM FABP5 MDH2

Column: JVIM-39-e70214-s006.xlsx-Sheet1-Name
Genes (7): GAPDH IDH2 SQSTM1 MYH7 MB FABP4 SOD3
